Paper: PMC10867349
Gene lists read by software from the paper's tables and supplementary files (Rummagene). Names were converted to human gene symbols, whatever the organism studied; row order is not kept.

Column: main.nxml-Table_4-Sample_2
Genes (5): C3 F3 F2 C2 C4A
